Paper: PMC9298949
Gene lists read by software from the paper's tables and supplementary files (Rummagene). Names were converted to human gene symbols, whatever the organism studied; row order is not kept.

Column: fcell-10-944460.nxml--Alias
Caption: Lys-353, contributing to TNFα-induced apoptosis, thereby protecting cells from apoptosis (Tang et al., 2018) (**Table 3**)  Summary of the E3 enzymes in TumoregenesisRNF8HOIL-1CHIPBRCA1Hectd3WWP1TRAF4RNF4Skp2RNF113ATRAF2TRIM37RNF8/RNF168HectH9Bcl10PARK2/ParkinTRAF6ITCHSMURF1ItchFBXO32CullinsHUWE1FBXW7Trim7PELI1MEKK1RFPFAAP20LUBACTRAF4 (RNF83)DZIP3RNF138RNF181TRIM11RNF6TRIM27SPOPNF-X1TRIM31TRIM15NEDD4TRIM25TRIM41HECTD3TRIM22
Genes (6): UBE2T, UBE2W, UBE2O, UBE2E1, UBE2B, UBE2N

Column: fcell-10-944460.nxml--Accompanied_E3
Genes (10): FANCL, RNF8, MAP3K1, RNF20, RNF213, TRAF4, TRAF6, PRC1, RNF4, NEDD4

Column: fcell-10-944460.nxml--DUBs
Genes (18): OTUD7B, USP4, CYLD, USP1, OTUD1, USP17L2, USP20, USP8, TNFAIP3, OTULIN, USP34, USP14, USP10, USP38, USP30, BAP1, PSMD14, ZRANB1

Column: fcell-10-944460.nxml--E3
Genes (33): TRIM15, MAP3K1, RNF181, RNF138, STUB1, TRIM22, DZIP3, TRIM27, WWP1, HUWE1, RNF4, TRIM11, ITCH, RNF113A, TRAF6, SPOP, PELI1, TRAF2, BRCA1, TRIM25, TRIM37, RBCK1, TRIM41, HECTD3, RNF6, TRIM31, FBXW7, RNF8, SMURF1, FBXO32, TRAF4, NEDD4, FAAP20
